Paper: PMC3466557 (part 2 of 7)
Gene lists read by software from the paper's tables and supplementary files (Rummagene). Names were converted to human gene symbols, whatever the organism studied; row order is not kept.

Column: cc-11-3472-s02.xls-CdCl2_24h-Symbol
Genes (1974): A1BG, AAMDC, AAR2, AARS1, ABCB10, ABCC3, ABHD5, ABL2, ABTB2, ABTB3, ACAA2, ACBD3, ACO2, ACOT2, ACOT7, ACOX2, ACSS1, ACTB, ACTG1, ACTL6A, ACTL8, ACTR10, ACTR1A, ACTR1B, ACTR3, ADAM9, ADAR, ADCK2, ADCY3, ADD3, ADGRG1, ADGRG6, ADGRL1, ADNP2, ADRA2C, AEBP2, AFTPH, AGAP3, AGFG1, AGPAT3, AHCTF1, AHNAK, AHR, AIMP1, AJUBA, AK2, AKAP1, AKAP17A, AKIP1, AKR1B10, AKR1C1, AKR1C3, ALDH2, ALDH3A2, ALDH3B1, ALDH7A1, ALDOA, ALG5, ALKBH2, ALPK2, ALS2CL, ALYREF, AMBP, AMD1, AMIGO2, ANAPC1, ANAPC4, ANAPC5, ANG, ANGPTL4, ANKRD10, ANKRD11, ANKS6, ANLN, ANP32B, ANP32E, ANTKMT, ANXA1, ANXA11, ANXA13, ANXA4, ANXA5, AOPEP, AP1M2, AP2A2, AP2B1, AP5S1, AP5Z1, APEX1, APOH, APOL2, AQR, ARF1, ARF3, ARF4, ARFGAP1, ARFIP2, ARG2, ARHGAP1, ARHGAP11A, ARHGAP17, ARHGEF18, ARIH2, ARL1, ARL2, ARL4A, ARL6IP1, ARL6IP4, ARPC1B, ARPC3, ARPC5L, ARV1, ASB13, ASGR1, ASMTL, ASNS, ASPH, ASPM, ASRGL1, ASTN2, ATAD2, ATAD3A, ATF2, ATF3, ATF7IP2, ATG12, ATG5, ATIC, ATL2, ATP1B1, ATP2A2, ATP5MC1, ATP5MC2, ATP5MC3, ATP5ME, ATP6V0A1, ATP6V0B, ATP6V0C, ATP6V0D1, ATP6V0E1, ATP6V1A, ATP6V1C1, ATP6V1D, ATP6V1E1, ATP6V1E2, ATP6V1F, ATP6V1G1, ATP6V1H, ATP9A, ATR, ATRAID, AURKA, AVPI1, AXL, AZIN1, B3GALNT2, B4GALT1, B4GALT2, B4GALT4, B9D1, BABAM2, BAG1, BAG3, BAG5, BAIAP2, BAIAP2L2, BANP, BARD1, BASP1, BAZ1A, BAZ1B, BBX, BCAS2, BCKDK, BCL3, BCLAF1, BCS1L, BDKRB2, BEX2, BHLHE40, BIN1, BIRC2, BIRC3, BIRC5, BKGD, BLMH, BLOC1S2, BLTP2, BLVRA, BMAL1, BNIP3, BOLA1, BOLA3, BOP1, BPGM, BRAT1, BRCA1, BRCC3, BRD7, BRD8, BRI3, BRI3BP, BRMS1, BTBD6, BTN2A2, BUD31, C19orf33, C1GALT1C1, C1QTNF6, C1S, C5orf24, C8orf33, C9orf85, CACYBP, CAD, CALCB, CALM1, CALM2, CALM3, CALR, CAMK2G, CAMK2N1, CAMTA2, CAP1, CAPRIN1, CARHSP1, CASP3, CASP9, CAST, CAT, CAV1, CAVIN1, CBX1, CCDC127, CCDC167, CCDC34, CCDC51, CCDC6, CCDC85B, CCDC88A, CCDC88B, CCDC9, CCL2, CCL26, CCN1, CCNA2, CCNB1, CCNB1IP1, CCNB2, CCND3, CCNI, CCNQ, CD24, CD44, CD99L2, CDC20, CDC23, CDC26, CDC42, CDC45, CDCA3, CDCA7, CDCA7L, CDCA8, CDH15, CDK11B, CDK2AP1, CDK6, CDK9, CDKN1A, CDKN1B, CDKN1C, CDKN2C, CDKN2D, CDR2, CDRT4, CDT1, CEBPD, CEBPG, CELSR1, CEMIP, CEMIP2, CENATAC, CENPA, CENPE, CENPF, CENPW, CEP15, CEP72, CERS2, CERS6, CFAP68, CFAP97, CFD, CFHR1, CGREF1, CHAF1A, CHAF1B, CHCHD2, CHCHD4, CHD1L, CHD7, CHEK1, CHGB, CHKA, CHMP1B, CHMP2B, CHMP4C, CHORDC1, CHST11, CHSY1, CHTF18, CHTOP, CHURC1, CIAO1, CIAO2A, CIT, CITED4, CKAP5, CKLF, CKS1B, CLASRP, CLCN6, CLIC1, CLIC4, CLK1, CLN3, CLNS1A, CLU, CMC2, CMTM6, CNBP, CNIH4, CNN2, CNOT10, CNP, COA3, COASY, COG2, COG3, COG8, COL7A1, COLEC11, COMMD1, COMMD9, COMTD1, COPB2, COPRS, COPS3, COPS4, COPS6, COQ5, CORO1C, COX11, COX16, COX17, COX6B2, COX7A2L, COXFA4L3, CPAP, CPEB4, CPLX2, CPS1, CPSF3, CPSF4, CPSF6, CPT1C, CR2, CRELD2, CREM, CRIPT, CRTC2, CRYAB, CRYBG2, CSE1L, CSNK1A1, CSNK1E, CSRP1, CSRP2, CTBP1, CTDSP1, CTDSP2, CTNNA1, CTNNB1, CTSA, CTSL, CTSZ, CUL1, CWC15, CXCL1, CXXC5, CYB5A, CYB5R3, CYB5R4, CYC1, CYFIP1, CYP24A1, CYP51A1, CYREN, CYTH1, D2HGDH, DAD1, DAP, DARS1, DAW1, DBF4, DBN1, DCAF13, DCBLD2, DCLRE1A, DCTN2, DCTN4, DCTN6, DCTPP1, DDAH2, DDB2, DDC, DDIT3, DDR1, DDRGK1, DDT, DDX1, DDX23, DDX28, DDX39A, DDX3X, DDX3Y, DDX46, DDX47, DDX54, DECR2, DEDD2, DEGS1, DENND1A, DENND3, DESI2, DEXI, DFFA, DGUOK, DHFR, DHRS2, DHRS3, DHRS4, DHRS7B, DHRSX, DHX16, DHX30, DHX9, DIAPH1, DIMT1, DISP2, DKC1, DLG5, DLGAP5, DLST, DLX4, DMAC1, DMAP1, DNAJA1, DNAJA3, DNAJB1, DNAJB11, DNAJB2, DNAJB4, DNAJB6, DNAJB9, DNAJC2, DNAJC3, DNAJC8, DNAJC9, DNPH1, DNTTIP2, DPF2, DPH3, DPM1, DPP8, DPY19L1, DPYSL5, DRAP1, DRG1, DROSHA, DSCC1, DSP, DTL, DTWD1, DTYMK, DUSP1, DUSP12, DUSP14, DUSP16, DUSP3, DUSP5, DUT, DYNC1H1, DYNC1LI2, DYNC2I2, DYNLL1, DYNLL2, DYNLT1, DYNLT3, E2F1, E2F2, EAF1, EAF2, ECHDC1, ECI1, ECI2, ECPAS, ECT2, EDN1, EED, EEIG1, EFHD2, EHD1, EHD2, EIF2AK3, EIF2B4, EIF2S2, EIF3B, EIF3E, EIF3F, EIF3H, EIF3L, EIF3M, EIF4A1, EIF4A2, EIF4E2, EIF4EBP2, EIF5, EIF5B, EIF6, EIPR1, ELAC2, ELAVL1, ELL2, ELOVL5, EMC2, EMC3, EML4, EMP1, EMP2, ENDOD1, ENDOG, ENO3, ENOSF1, ENTREP3, EOLA1, EPAS1, EPCAM, EPDR1, EPN2, ERBB2, EREG, ERLIN1, ERP29, ESYT2, EXO1, EXOSC10, EXOSC8, EXOSC9, EXT2, EZH2, EZR, F11R, F12, F8A1, FA2H, FADD, FADS2, FAF2, FAHD2A, FAIM, FAM110A, FAM111A, FAM117A, FAM13B, FAM156A, FAM162A, FAM20C, FAM241B, FAM24B, FAM53C, FAM86B1, FAM89A, FAM91A1, FAN1, FANCA, FANCC, FANCE, FANCG, FANCI, FANCL, FARSB, FASTK, FASTKD2, FBLIM1, FBLN1, FBXL15, FBXL19, FBXO17, FBXO21, FBXO41, FBXW5, FERMT1, FERMT2, FGFR3, FHL2, FICD, FIS1, FITM2, FJX1, FKBP11, FKBP1A, FKBP2, FLOT1, FN3KRP, FNBP4, FNTA, FNTB, FOS, FOSB, FOSL2, FOXA2, FOXC1, FOXF2, FOXQ1, FRMD8, FSAF1, FUBP1, FUOM, FUS, FXR1, FZD2, G3BP2, GABARAPL1, GABPB2, GABRE, GADD45A, GADD45B, GAL3ST1, GALNT14, GATD3, GBA1, GCC1, GCLC, GCNA, GCNT3, GDF15, GDI1, GEM, GEMIN4, GEMIN6, GEMIN7, GET4, GFM2, GFPT1, GGA1, GGNBP2, GHITM, GINS2, GJC2, GLB1, GLIPR1, GLRX3, GLRX5, GLS, GLT8D1, GMFB, GMPS, GNA11, GNA12, GNAS, GNE, GNG11, GNL3, GNL3L, GNPDA1, GNPTG, GNRH2, GOLGA4, GOT1, GP9, GPATCH3, GPATCH4, GPBP1, GPD1L, GPN1, GPR107, GPRC5C, GPRIN2, GPX2, GRB14, GRK5, GSR, GSS, GTF2F2, GTF2H1, GTF2I, GTF3A, GTF3C2, GTPBP1, GUK1, GULP1, GYG1, GZF1, H1-0, H1-10, H1-3, H1-4, H2AC18, H2AC7, H2AC8, H2AX, H2AZ1, H2BC15, H3-3A, H3-3B, H4C13, H4C2, H4C3, H4C4, HADH, HARS2, HAT1, HAUS6, HCFC1R1, HDAC7, HDDC3, HDGF, HDHD5, HEATR1, HECTD1, HERC4, HERPUD1, HES1, HEXA, HEXIM1, HGD, HGH1, HHEX, HHIPL2, HIBCH, HIKESHI, HILPDA, HINFP, HINT2, HIPK1, HIRA, HK2, HKDC1, HLA-A, HLA-B, HLA-C, HLA-F, HLA-G, HLTF, HM13, HMBS, HMGB1, HMGB2, HMGB3, HMGCS1, HMGN1, HMGN2, HMMR, HMOX1, HNF1A, HNRNPA0, HNRNPA1, HNRNPA2B1, HNRNPA3, HNRNPAB, HNRNPD, HNRNPDL, HNRNPF, HNRNPH1, HNRNPH3, HNRNPLL, HNRNPR, HNRNPU, HNRNPUL1, HOMER1, HOXA3, HOXC13, HP1BP3, HPRT1, HPS5, HPS6, HRH1, HS6ST1, HSF1, HSP90AA1, HSP90B1, HSPA1A, HSPA1L, HSPA2, HSPA4L, HSPA5, HSPA6, HSPA8, HSPB1, HSPH1, HTATSF1, HTRA1, HTRA2, HTRA3, HUWE1, HYAL2, HYPK, IARS2, IBTK, ID1, ID2, IDS, IER2, IER3, IER5, IER5L, IFI27L1, IFRD1, IFRD2, IFT20, IFT22, IFT25, IFT54, IGF2BP1, IGF2R, IGFBP3, IGFLR1, IK, IL11, ILRUN, IMMT, IMPA1, IMPDH1, INAVA, ING1, ING2, INHBB, INSIG1, INSIG2, INSL4, INTS15, IPO4, IQCE, IRF2BP2, IRF5, ISG15, ISG20L2, ISOC1, ISOC2, ITCH, ITGA7, ITGAV, ITGB1, ITGB1BP1, ITGB3BP, ITGB5, JADE1, JAG1, JAGN1, JPH3, JPT1, JTB, JUN, KANK2, KAT2A, KAT5, KBTBD4, KCNK5, KCNK6, KCTD1, KCTD11, KCTD3, KCTD5, KDELR2, KDM3B, KEAP1, KGD4, KIAA0232, KIAA0513, KIAA2013, KIF11, KIF18A, KIF20A, KIF22, KIF23, KIF2A, KIF2C, KIF3C, KIF4A, KIFBP, KIFC1, KLF13, KLHDC2, KLHL18, KLHL21, KLHL23, KNSTRN, KNTC1, KPNA2, KPNB1, KRAS, KRT15, KRT18, KRT8, KRT80, LAMB1, LAMB2, LAMB3, LAMC2, LAMP1, LAMTOR2, LAMTOR3, LAMTOR5, LAPTM4A, LAPTM4B, LARP1, LAS1L, LASP1, LAT2, LBR, LEO1, LGR4, LIF, LIG1, LIN7B, LITAF, LMAN1, LMCD1, LMNB1, LMNB2, LMO2, LOC389831, LONP1, LONRF2, LPGAT1, LPP, LRATD1, LRFN3, LRFN4, LRP8, LRR1, LRRC14, LRRC20, LRRC8A, LRRFIP1, LSM14A, LSM8, LTAP1, LTBR, LTV1, LUC7L2, LUC7L3, LY6K, LYSMD3, M6PR, MAD2L1, MAEA, MAFG, MAFK, MAGEA2, MAGEA6, MALL, MALSU1, MAN2A2, MANF, MAP1LC3B, MAP2K1, MAP3K2, MAP3K6, MAP4, MAP4K4, MAP4K5, MAP7, MAPK1IP1L, MAPK6, MAPKAPK5, MAPRE1, MAPT, MARCKS, MARVELD1, MAT2A, MBD1, MBD2, MBNL2, MBOAT2, MBTPS1, MCFD2, MCL1, MCM10, MCM2, MCM3, MCM4, MCM5, MCM6, MCM7, MCMBP, MCRIP2, MCTS1, MDH1, MDP1, ME1, MED10, MED13L, MED22, MED6, MEGF8, MEGF9, MEIOB, MELK, MEST, MET, METAP2, METRN, METRNL, METTL1, METTL5, METTL9, MFN2, MGLL, MGRN1, MICA, MICB, MID1, MIMS1, MKKS, MLC1, MLEC, MLPH, MMD, MMS19, MND1, MNX1, MOB4, MON1B, MORC4, MORF4L2, MORN2, MPG, MPLKIP, MPRIP, MPST, MRFAP1L1, MROH6, MRPL12, MRPL15, MRPL16, MRPL18, MRPL19, MRPL35, MRPL36, MRPL38, MRPL39, MRPL41, MRPL46, MRPL48, MRPL57, MRPL58, MRPL9, MRPS11, MRPS12, MRPS2, MRPS23, MRPS25, MRPS26, MRPS28, MRPS33, MRPS34, MRPS5, MRPS9, MRTFB, MRTO4, MSH2, MSH6, MSI2, MSL3, MSRA, MSRB1, MSRB2, MSX1, MT1A, MT1B, MT1E, MT1F, MT1G, MT1H, MT1X, MT2A, MTA3, MTCP1, MTDH, MTERF4, MTF1, MTFP1, MTHFD1, MTHFS, MTIF2, MTMR14, MTR, MTUS1, MUC5AC, MUS81, MUTYH, MVK, MYBL2, MYC, MYCBP, MYEOV, MYH9, MYL6, MYL6B, MYO19, MYO1B, MYO5B, MYOM2, NAA38, NACC1, NAGPA, NAIF1, NAPRT, NARF, NASP, NAT9, NAV2, NBPF11, NBPF14, NBPF3, NBR1, NCAPD3, NCAPG, NCAPH, NCAPH2, NCLN, NCOA7, NCOR2, NDC80, NDFIP1, NDRG1, NDUFA13, NDUFA2, NDUFA5, NDUFA7, NDUFAF4, NDUFB10, NDUFC2, NECTIN2, NEK9, NELFB, NEO1, NET1, NETO2, NEU1, NFE2L2, NFIA, NFKB1, NFKBIA, NFKBIB, NFKBIE, NFS1, NHSL3, NIBAN2, NIF3L1, NIFK, NINJ1, NKAP, NKD2, NLE1, NLRP1, NMB, NME3, NMI, NMRAL1, NMT1, NNMT, NOC3L, NOL3, NOL8, NONO, NOP16, NOP56, NOP58, NOSIP, NQO1, NR0B1, NR1H3, NR2C2AP, NR2F1, NR2F2, NR3C1, NR4A1, NRG1, NRIP1, NRP1, NSD2, NSFL1C, NSMAF, NSMCE1, NSMCE4A, NSUN2, NTNG2, NUCKS1, NUCLEOLIN, NUDT1, NUDT14, NUDT22, NUDT5, NUF2, NUP205, NUP43, NUP85, NUP93, NUPR1, OCIAD2, OCRL, ODC1, OS9, OSBPL3, OSCAR, OSER1, OSGEP, OXTR, P4HA2, P4HA3, P4HB, PA2G4, PAAF1, PAICS, PAIP1, PAQR5, PAQR7, PARD6B, PARP2, PARP4, PAWR, PAXIP1, PBK, PBX1, PC, PCBP1, PCGF5, PCID2, PCK2, PCLAF, PCM1, PCNA, PCOLCE2, PCSK5, PDCD6IP, PDCD7, PDE4B, PDRG1, PDS5A, PEA15, PELO, PEPD, PEX14, PFAS, PFDN2, PGAP4, PGD, PGK1, PGM3, PHB2, PHF13, PHF8, PHIP, PHKA2, PHKB, PHLDA1, PHLDB3, PI4KB, PIF1, PIGH, PIGO, PIGY, PIK3C2B, PILRB, PIM1, PIMREG, PIP4P1, PIR, PITPNA, PKP3, PLA2G4A, PLAGL2, PLAU, PLCE1, PLCXD1, PLEC, PLEK2, PLEKHB2, PLEKHJ1, PLK1, PLK2, PLXNA1, PM20D2, PMAIP1, PMEPA1, PMM2, PMVK, PNN, PNPLA4, PNPLA8, POC1A, PODXL, POGZ, POLA1, POLD1, POLD3, POLD4, POLG, POLR2F, POMGNT2, PON2, POP5, POR, PPARG, PPIC, PPID, PPIG, PPOX, PPP1CC, PPP1R10, PPP1R15A, PPP1R16A, PPP1R35, PPP1R8, PPP1R9B, PPP2CA, PPP2R3B, PPP2R3C, PPRC1, PRC1, PRDX5, PREP, PRKCZ, PRKDC, PRMT5, PRMT7, PROP1, PROSER1, PRPF31, PRPF38A, PRPSAP1, PRR7, PRRC1, PRSS23, PSAP, PSIP1, PSMA1, PSMB10, PSMD1, PSMD3, PSME3IP1, PSMG2, PTCD1, PTCD3, PTEN, PTGES3, PTGR1, PTK2, PTMA, PTPMT1, PTPN12, PTPRF, PTPRK, PTS, PTTG1, PTTG1IP, PUF60, PURB, PUS1, PUS7, PUSL1, PWP1, PWP2, PXMP2, PXN, PYCR3, QDPR, R3HCC1, RAB11FIP1, RAB15, RAB21, RAB22A, RAB31, RAB34, RAB3B, RAB3IP, RAB5A, RAB9A, RABIF, RABL6, RACGAP1, RAD21, RAD23B, RAD50, RAD51, RAD54L, RAI1, RALA, RALBP1, RANBP1, RANBP9, RASIP1, RASSF1, RASSF7, RBBP7, RBM14, RBM17, RBM18, RBM25, RBM26, RBM4, RBMX, RCC2, RCHY1, RCN1, RCOR1, RDH11, RDH14, RDX, RECQL4, REEP5, REPIN1, RESF1, RFC2, RFC4, RFC5, RGS2, RHBDF2, RHBDL3, RHOC, RHOF, RIN2, RINT1, RIOK2, RIOK3, RIOX1, RIT1, RMI1, RMI2, RMND5A, RNASEH2A, RND3, RNF103, RNF114, RNF128, RNF135, RNF26, RNF43, RNF7, RNH1, ROCK2, RPA1, RPF2, RPL10, RPL10L, RPL22L1, RPL26L1, RPL39, RPL39L, RPP25L, RPS19BP1, RPS26, RPS27L, RPS6KA3, RPS7, RPUSD2, RRAD, RRAGC, RRM1, RRM2, RRP1, RRP8, RRS1, RSAD1, RSL24D1, RSPO3, RTCA, RTCB, RTN4, RTN4IP1, RUBCN, RUFY1, RUVBL2, RWDD1, RXRA, RXYLT1, RYBP, S100A2, S100A3, S100P, S100PBP, SAAL1, SAC3D1, SACM1L, SAMD11, SAP30, SAP30L, SAPCD2, SARAF, SAT1, SAT2, SCAF11, SCAF8, SCD, SCG3, SCHIP1, SCNM1, SCO2, SCPEP1, SCRIB, SCYL1, SDC1, SDF2L1, SDHA, SDSL, SEC11A, SEC14L4, SEC23B, SEC23IP, SEC24A, SEC61B, SEC61G, SELENBP1, SELENOH, SELENOK, SELENOM, SELENOS, SELENOW, SEMA4C, SEPHS2, SERF1B, SERP1, SERPINB1, SERPINE1, SERTAD1, SERTAD2, SET, SETX, SF3A1, SF3B1, SF3B3, SF3B6, SFI1, SFRP4, SFXN1, SFXN4, SGSH, SH2D5, SH3BP5L, SH3D19, SH3KBP1, SHC1, SIGMAR1, SIRT3, SIVA1, SKA3, SKIC3, SKIC8, SLAMF7, SLBP, SLC16A3, SLC16A5, SLC22A23, SLC25A22, SLC25A25, SLC25A28, SLC25A39, SLC26A11, SLC27A5, SLC29A1, SLC2A1, SLC2A4RG, SLC30A1, SLC33A2, SLC35A2, SLC35E2B, SLC35G2, SLC38A1, SLC38A12, SLC38A2, SLC3A1, SLC44A1, SLC5A12, SLC7A11, SLC7A5, SLC9A5, SLU7, SLX1B, SMAD3, SMARCC2, SMARCD1, SMARCD3, SMARCE1, SMC1A, SMC3, SMC4, SMCO4, SMO, SMPD4, SMYD3, SNAI1, SNAPC4, SNAPIN, SNRNP200, SNRNP35, SNRNP48, SNRNP70, SNRPA, SNRPB2, SNRPD1, SNX1, SNX17, SNX3, SNX8, SORBS3, SP100, SPA17, SPAG5, SPAG9, SPANXA1, SPANXB1, SPANXD, SPC24, SPC25, SPHK1, SPHK2, SPINT2, SPPL2A, SPSB2, SPSB3, SPTSSA, SPTY2D1, SQSTM1, SRA1, SREBF1, SRGAP2, SRI, SRP14, SRP19, SRP54, SRP9, SRPK1, SRRT, SRSF1, SRSF10, SRSF11, SRSF2, SRSF9, SRXN1, SSBP4, SSR2, SSR3, SSR4, SSRP1, SSU72, ST13, ST3GAL1, STARD7, STAT1, STC2, STEAP3, STK24, STK39, STK40, STMN1, STMN3, STRADB, STX16, STX1A, STX4, STX5, SUCO, SULF2, SUN1, SURF4, SUZ12, SVBP, SWAP70, SYNCRIP, SYNM, SYT13, SYVN1, TACC2, TACO1, TAF12, TAF7, TAGLN, TAMM41, TARDBP, TARS1, TARS2, TATDN1, TAX1BP1, TBC1D14, TBC1D15, TBC1D20, TBC1D7, TBC1D8, TBC1D9B, TBCA, TBCD, TCEA1, TCEAL3, TCEAL4, TCEAL8, TCEAL9, TCF12, TCF3, TCF7, TCTN3, TDG, TDP1, TEAD4, TEDC1, TEDC2, TEFM, TENT4A, TES, TESC, TFAM, TFCP2, TFPI2, TFPT, TFRC, TGFBI, TGM2, TGOLN2, THAP1, THAP8, THG1L, THOP1, TIA1, TIGAR, TIGD2, TIGD5, TIGD6, TIMELESS, TIMM10, TIMM10B, TIMM17A, TIMM21, TIMM50, TIMM9, TIMP2, TIPARP, TK1, TKT, TLE5, TLNRD1, TM2D2, TM9SF1, TMED10, TMED9, TMEM101, TMEM107, TMEM109, TMEM121, TMEM129, TMEM132A, TMEM141, TMEM150A, TMEM167A, TMEM177, TMEM208, TMEM230, TMEM237, TMEM33, TMEM37, TMEM41B, TMEM42, TMEM54, TMEM79, TMEM87A, TMUB1, TMX4, TNFAIP2, TNFRSF10B, TNFRSF12A, TNFRSF1A, TNNI3, TNS3, TOE1, TOM1L2, TOMM40, TOMM5, TOP2A, TOP2B, TOR3A, TPD52, TPD52L1, TPM1, TPM4, TPR, TPST2, TPT1, TPX2, TRA2B, TRADD, TRAF3, TRAF7, TRAPPC2L, TRIB3, TRIM24, TRIM26, TRIM28, TRIM6, TRIM7, TRIR, TRMO, TRMT10C, TRMT5, TSEN34, TSFM, TSLIG1, TSN, TST, TTC1, TTC32, TTLL12, TUBA1A, TUBA1C, TUBA4A, TUBA4B, TUBA8, TUBB, TUBB2A, TUBB3, TUBB4B, TUBB6, TUFT1, TVP23B, TWF1, TXNL4A, TXNRD1, TYMS, TYW3, U2SURP, UBA2, UBA52, UBB, UBC, UBE2A, UBE2B, UBE2C, UBE2D3, UBE2E3, UBE2H, UBE2I, UBE2K, UBE2S, UBE2T, UBE2Z, UBL3, UBOX5, UBQLN1, UBR4, UBXN8, UCHL5, UCK2, UFC1, UGDH, UHRF1, UIMC1, UMPS, UNC50, UNK, UPF3A, UPF3B, UPP1, UQCC1, USB1, USP1, USP11, USP22, USP32, USP39, USP6, USP7, USPL1, UTP11, VARS2, VAV1, VEZF1, VGLL4, VIL1, VMA12, VMP1, VOPP1, VPS18, VPS26C, VPS37B, VPS37C, VPS4B, VPS72, VTI1B, WAC, WBP4, WDHD1, WDR1, WDR12, WDR20, WDR54, WDR55, WDR75, WDR81, WDR90, WNK1, WTAP, WWC3, XRCC1, XYLT2, YARS2, YIPF3, YIPF5, YIPF6, YKT6, YLPM1, YME1L1, YRDC, YTHDF1, YTHDF2, YTHDF3, YWHAG, YWHAH, ZBTB45, ZBTB5, ZC3HAV1, ZC3HAV1L, ZCCHC14, ZFAND1, ZFAND2A, ZFAND2B, ZFAND5, ZFAND6, ZFHX3, ZFP36, ZFP36L1, ZFP36L2, ZFTRAF1, ZKSCAN5, ZNF114, ZNF143, ZNF165, ZNF195, ZNF207, ZNF217, ZNF219, ZNF24, ZNF394, ZNF395, ZNF398, ZNF438, ZNF446, ZNF48, ZNF525, ZNF526, ZNF592, ZNF622, ZNF629, ZNF646, ZNF672, ZNF7, ZNF707, ZNF746, ZNF77, ZNF777, ZNHIT1, ZNHIT3, ZNRD2, ZWINT

Column: cc-11-3472-s06.xls-Transcriptional_changes_of_CRMs-Unnamed_2
Genes (30): ADAR, ALDH7A1, CD151, CLIC1, COMMD9, COX5B, COX7C, DHRSX, EBP, EEF2, FN3KRP, HDLBP, HGD, IL6R, KHSRP, KIZ, MAT2A, MCL1, PDXK, PPM1J, PSMC5, RNF26, RRAD, SEMA3C, SOCS6, TMED1, TRIP4, UBE2L3, UBE2T, WSB2

Column: cc-11-3472-s04.xls-CDDP_-_C2-CER_12h-Unnamed_2
Genes (432): ABCC1, ABHD11, ABHD12, ACAD9, ACKR3, ACLY, ACOT7, ACSL3, ACTB, ACTG1, ADCK2, ADGRG6, ADGRL1, ADPRM, ADSL, AEN, AGAP4, AGMAT, AIFM1, AKR1C3, ALDH1A1, ALG14, ANLN, AP2A2, APIP, APOO, AQR, ARIH2, ARL6IP5, ARMC9, ARMCX6, ARPP19, ARVCF, ASB9, ASGR1, ASPM, ASTN2, ATF3, ATP13A2, ATP13A3, ATP13A5, ATP1B1, ATXN10, AZI2, B9D1, BBC3, BCAS2, BEND3, BIRC3, BTG3, BUB1, C18orf21, C1GALT1C1, C1QTNF6, C1orf50, C3orf52, CADM1, CAPN10, CAPN15, CASK, CBR3, CCDC90B, CCNL2, CCT2, CCT3, CDADC1, CDC123, CDK6, CDR2L, CDV3, CELSR1, CEMIP, CEP20, CEP95, CERS6, CFHR1, CFI, CGGBP1, CGRRF1, CHCHD3, CHST15, CKS2, CLEC16A, CLMB, CLPX, CNOT2, COL18A1, COP1, CORO1C, CPS1, CR2, CRYZ, CSNK1E, CTPS1, CXCL2, CXCL8, DACT2, DARS2, DCAF11, DCBLD2, DCDC2, DCUN1D4, DDIT4, DDR1, DDX39A, DDX3X, DHRS3, DHRS7, DHX15, DLC1, DLG1, DNAJC11, DNMT1, DPP8, DPYSL2, DPYSL5, DRAM1, DYRK3, EEF2, EFCAB11, EFNA1, EGLN1, EGR1, EIF1AX, EIF1B, EOLA1, EPB41L1, ERGIC1, ETF1, EVA1A, EXOSC3, F2, FAM3C, FAM53C, FANCD2, FANCI, FBLN1, FDFT1, FKBP9, FOXC1, FOXD1, G3BP1, GALM, GALNT1, GCC1, GLI1, GNL2, GNL3L, GOPC, GPRC5C, GRK5, GRPEL2, GSR, GTF2I, H2AC7, H2AC8, H3C11, H3C8, HACD2, HBS1L, HDAC4, HIBCH, HIP1R, HLCS, HLTF, HMOX1, HNRNPA3, HNRNPK, HNRNPM, HNRNPU, HOXA3, HPCAL1, HPGD, HPRT1, HSD17B12, HSP90AA1, HSPA14, HSPA8, HSPE1, ID2, IER3, IGFBP4, IKBIP, IL13RA1, ILDR1, ILF3, INPP5A, IQGAP2, IRF5, IRF7, IRX3, IRX5, ISCU, ITGB1, ITGB3BP, ITPKC, JUN, KCNN4, KIF18A, KIF4A, KLC3, KRT7, KRT80, KRT81, LAMP2, LARP6, LARS2, LETM1, LGALS3, LOXL2, LRP10, LRP8, LSM11, MACROH2A1, MAN2A2, MAPK14, MBD6, MED19, METTL21A, MGAT5B, MID1, MMAB, MOB4, MPRIP, MRPL22, MRPL3, MRPS27, MRPS28, MSN, MSRA, MT-ND1, MT-ND4, MT-ND6, MTREX, MYLIP, MYLK, MYO10, NCBP1, NCOA7, NDRG3, NF2, NFE2L1, NFKBIE, NICN1, NMD3, NMT1, NOP58, NOPCHAP1, NPRL3, NQO2, NR0B1, NRBF2, NSD2, NTRK3, NUDT4, NUP37, NUP98, OFD1, OGA, OGFRL1, OIP5, OPA1, OPLAH, P4HA3, PABPN1, PAFAH1B1, PAGR1, PAICS, PARD3, PARPBP, PCCA, PDE4B, PDLIM5, PDXK, PER1, PFDN6, PFKFB3, PFKP, PHF19, PHKA2, PHLDB3, PIERCE2, PITPNB, PLEKHO1, PLOD2, PLS3, PLXND1, PMEPA1, PON3, PPA2, PPFIBP2, PPP1CB, PPP1R18, PPP2R5C, PRC1, PRDM11, PRKCA, PRORP, PROS1, PSKH1, PSMD12, PSMD14, PTDSS1, PTP4A2, PTPN11, PUDP, PXN, RAB24, RAB32, RANBP3, RBKS, RBM12, RBM39, RELB, RFWD3, RHCG, RHOBTB1, RMP64, RNF113A, RNFT2, RP9, RPAIN, RPLP0, RPP21, RSRP1, RXRA, S100A11, SAE1, SBNO1, SCARB1, SCARB2, SCD, SEC11A, SEH1L, SELENOM, SERBP1, SFN, SIPA1L3, SIRT7, SLC25A13, SLC25A25, SLC2A1, SLC38A12, SLC7A5, SLCO1B3, SLIT3, SLTM, SMPD3, SNX5, SOD2, SPAAR, SPIDR, SREBF1, SRSF1, SRSF3, SRSF7, SSU72, STK17A, SULT2B1, SUMF1, SYTL5, TAP1, TBX2, TCF7, TEP1, TERF2IP, TESK1, TGFBI, TIAL1, TICAM1, TIMM13, TIMM23, TM4SF4, TM9SF2, TMCC1, TMEM141, TMEM164, TMEM42, TNFRSF10B, TNS4, TOMM20, TOPBP1, TPCN1, TPD52L1, TPM1, TRA2A, TRA2B, TRAPPC2B, TRERF1, TRIM11, TRIM8, TSPAN14, TTC9C, TUBB2A, UBALD2, UBE2L3, UBE2V2, UBFD1, UBIAD1, UGP2, UGT1A6, UNG, URI1, URM1, VAV3, VCL, VHL, WASHC5, WDR1, WDR26, WDR4, WHAMM, WWTR1, XPO1, XRCC6, YWHAB, YWHAQ, ZBED5, ZBTB38, ZCCHC17, ZFAND5, ZFYVE1, ZNF276, ZNF395, ZNF446, ZNF462, ZNF473, ZNF557, ZNF593, ZNF7, ZNF780B, ZNRF3

Column: cc-11-3472-s04.xls-CDDP_-_C2-CER_24h-Unnamed_2
Genes (318): ABCC1, ABHD12, ABRAXAS1, ACKR3, ACOT7, ACTB, ACTG1, ACTR10, ADAM9, ADCK2, AEN, AHNAK, AHNAK2, AK2, ALDH1A1, ALG14, ANG, ANKK1, ANXA2, APH1B, APOH, ARAP1, ARHGAP26, ARMCX6, ARPP19, ARVCF, ASPH, ASTN2, ATXN10, ATXN3, B4GALT5, BABAM2, BBC3, BTBD10, BTG3, C18orf21, C1GALT1C1, C1orf50, CACYBP, CADM1, CAPN10, CAPN15, CARD9, CCDC90B, CCL20, CCL26, CDADC1, CDR2L, CEP170B, CEP20, CEP95, CGGBP1, CGRRF1, CHCHD3, CKS2, CLMB, CMTM3, CNDP2, COL18A1, COL4A2, COPB1, CR2, CSNK1E, CSRP1, CSRP2, CXCL2, CXCL8, CYLD, DCBLD2, DCDC2, DCLK3, DCP1B, DDIT4, DDR1, DDX50, DHRS7, DHX15, DLC1, DNAJA1, DNAJB1, DNAJC18, DPY19L1, DPYSL2, DRAM1, DYRK3, EDARADD, EFCAB11, EFNA1, EIF3D, ENO1, EPCAM, EPS8L2, ERGIC1, ESYT2, ETHE1, FAM50A, FAM53C, FDFT1, FKBP9, FUT8, GALNT3, GBA1, GNG4, GNRH2, GOLGB1, GPC6, GPR39, GPRC5C, GPSM1, GPX4, GRK5, GYG1, HACD2, HAGH, HCFC1R1, HDAC4, HIP1R, HLA-B, HLA-F, HLCS, HMOX1, HNRNPA3, HPCAL1, HPRT1, HSF1, HSP90AA1, HSPA1A, HSPA1L, HSPA8, HSPD1, HSPH1, HTRA3, ID2, ID3, ID4, IGFBP2, IGFBP4, IKBIP, ILDR1, ILF3, IMPA2, IQGAP2, IRF5, IRF7, IRX3, ISCU, ITGB1, ITPKA, ITPKC, ITSN2, KHNYN, KHSRP, KLC3, KLF10, KRT7, KRT80, KRT83, LAMB2, LDAF1, LGALS3, LMO7, LOXL2, LPGAT1, LRP10, LRRC37B, LSM11, MAD2L2, MAN2A2, ME1, MED19, MFSD12, MGAT5B, MIB2, MICAL1, MON2, MOSPD1, MPRIP, MTHFD2, MYLK, MYO10, MYO1C, MYO6, N4BP3, NEFL, NFKBIA, NFKBIB, NLE1, NQO2, NR0B1, NRCAM, NTRK3, NUDT4, OAZ1, OCRL, OGFRL1, OPTN, P4HA3, PABPN1, PAFAH1B1, PALLD, PARD3, PARN, PDLIM5, PDXK, PDZD7, PELI3, PFKFB3, PFKP, PGK1, PHF19, PIERCE2, PIF1, PLEKHO1, PLIN2, PLK3, PLOD2, PLS3, PMEPA1, POLR1D, PPA2, PPP3CA, PTBP3, PTEN, PTGES3, PTP4A2, RAB10, RAB11A, RAB24, RBMX2, RCL1, RELB, RHCG, RINT1, RMP64, RNF113A, RNFT2, ROBO1, RPAIN, RPL13, RPP21, SAE1, SCARB2, SCRIB, SEC31A, SH3GLB1, SIPA1L3, SLC25A13, SLC25A33, SLC2A1, SLC35E4, SLC39A11, SLC7A5, SLIT3, SMYD3, SNX2, SNX5, SOD2, SPAAR, SPIDR, SRP68, STIP1, STK17A, STK26, SULT2B1, SUMF1, SYTL5, TAGLN2, TAP1, TBCD, TBX2, TCP11L1, TEAD1, TENM2, TEP1, TESK1, TEX10, TGM2, TICAM1, TMEM263, TMEM50A, TMF1, TMSB4X, TNFAIP8, TNFRSF10B, TNIP1, TPCN1, TPM1, TRA2B, TRAPPC2B, TRIM16, TRIM8, TRIP11, TTC9C, TUBA4A, TUBA4B, UBA5, UBE2S, UBFD1, UBIAD1, UGT1A6, UNG, UQCC1, VAPB, VEZF1, WDR4, WDR41, WHAMM, WWC1, YWHAG, YY1AP1, ZCCHC10, ZFYVE1, ZNF446, ZNF593, ZNF7, ZNF777, ZNF79, ZPR1

Column: cc-11-3472-s04.xls-CDDP_-_CdCl2_12h-Unnamed_1
Genes (259): AARS1, ABI1, ABRAXAS1, ACO1, AEBP2, AGFG1, AHCTF1, ANP32B, ANXA7, AREG, ARFGAP1, ARHGAP17, ARL1, ARNT2, ATF2, ATL2, ATP6V1D, ATP6V1F, ATP6V1G1, ATP9A, ATR, B4GALT1, BAMBI, BAZ1B, BBX, BLOC1S2, BOP1, BPGM, BRD7, CAVIN1, CCDC6, CCM2, CCN1, CDC42SE2, CDCA7L, CDKN1A, CDKN1B, CDKN2D, CEP15, CHMP4A, CHMP4C, CKAP5, CMSS1, CNKSR3, CNOT10, COMMD1, COPS3, CSRP2, CUL1, CYFIP1, DARS1, DCTN2, DDX17, DEK, DHDH, DHX16, DIAPH1, DLG5, DNTTIP2, DRG1, DUSP16, ECPAS, EML4, ENAH, EREG, FAM156A, FAM53B, FARSB, FBXO17, FGFR1, FLOT1, FOXQ1, GABPB2, GCLC, GLB1, GLS, GMPS, GTF2F2, GZF1, H1-0, H1-3, H1-4, H4C13, HAUS6, HECTD1, HIF1A, HLA-C, HLA-G, HNF1A, HNRNPA1, HNRNPDL, HNRNPH1, HNRNPU, HNRNPUL1, HOXC13, HS6ST1, HSPA4L, HSPA6, HSPH1, HYPK, IDE, IDS, IER5, IL15, IMMT, IRS1, IRS2, ISG15, ITGB5, JADE1, KCTD11, KIF2A, KLF13, KPNB1, KRAS, KYNU, LAMB1, LASP1, LMO2, LPGAT1, LRRC8A, LSM14A, LSM8, LUC7L2, LY6K, MAP2K4, MAP4, MAP7, MAPKAPK5, MCL1, MED22, MELK, MET, METTL5, MID1, MLPH, MMS19, MPST, MPZL1, MRPL18, MRPL48, MSX1, MTIF2, MTR, MTX2, MVK, MYC, MYO1B, MYO1E, MYOF, NCKAP1, NDFIP1, NEMF, NEO1, NFE2L2, NFKBIB, NHSL3, NIBAN2, NOSTRIN, NPM1, NR3C1, NRG1, NSD2, NSMAF, NUP43, NUP88, P3H2, PAGR1, PC, PCBP1, PDRG1, PDS5A, PEX14, PGD, PHIP, PIF1, PLA2G4A, POLD4, PPP1R35, PPP3CA, PSMG2, PTBP3, PTP4A1, PTPN12, PUS7, PWP1, R3HDM1, RAB10, RAD23B, RAD50, RAD51, RAF1, RAI1, RBBP8, RBM18, RBMX, RCOR1, RND3, RNF114, RNF130, RPL22L1, RPS6KA3, RRAD, RUFY1, S100A2, SCAF8, SCNM1, SEC23A, SF3B3, SLC16A3, SLC22A23, SLC25A12, SLC26A11, SLC44A1, SLC7A11, SMAD2, SMC3, SNRNP48, SPHK1, SPSB2, SQOR, SRA1, SRP14, SRSF10, STK24, STK39, TAF7, TBC1D20, TBC1D8, TCEA1, TCEAL3, TCF12, TEX2, TIGD5, TMEM106B, TOP1MT, TP53BP1, TRIM16, TRIM24, TRIP12, TTC27, TUBA4A, TXNL4A, UBA2, UBE2R2, UBE3A, UCK2, UGDH, UIMC1, VANGL1, VEZF1, WAC, WDR81, WRN, WWC3, XPO6, YRDC, ZNF646, ZZZ3

Column: cc-11-3472-s04.xls-CDDP_-_CdCl2_24h-Unnamed_2
Genes (60): ALDH3B1, AMIGO2, ARFGAP1, BIRC3, BLOC1S2, CARHSP1, CCDC51, CCN1, CLASRP, COMMD1, DENND1A, DNTTIP2, EIF3M, EREG, FRMD8, GPD1L, GULP1, H1-3, HES1, HLA-A, HLA-C, HLA-F, HOXC13, HSPA4L, HYPK, INSL4, ISG15, KLF13, KPNB1, LAMB1, MAP4, MAP7, MED13L, MET, MID1, MPST, PEX14, RAI1, RPL22L1, RPS6KA3, SAMD11, SH3D19, SLC22A23, SLC7A11, SRA1, SRGAP2, SRP14, TACC2, TCF12, TMEM33, TUBA1C, TUBB, TXNL4A, UBR4, UGDH, WDR81, WTAP, WWC3, ZFP36, ZFP36L1

Column: cc-11-3472-s04.xls-C2-CER_-_CdCl2_12h-Unnamed_2
Genes (589): AASDHPPT, ABCB10, ABCF2, ABL2, ABTB2, ACAA1, ACAT2, ACBD3, ACOT2, ACOX2, ACSS1, ADI1, ADORA2B, AHR, AJUBA, AKAP1, ALDH7A1, ALYREF, ANAPC4, ANGPTL4, ANTKMT, ANXA5, AP1M2, AP2B1, APOL2, ARF3, ARHGAP1, ARHGAP11A, ARL3, ARL6IP1, ARPC5L, ARV1, ASB13, ASNS, ASXL2, ATP5MC1, ATP5MC2, ATP5MC3, ATP5ME, ATP5PB, ATP6V1C1, ATP6V1E2, BAD, BANP, BCAN, BCS1L, BEX1, BEX4, BOLA3, BRAT1, BRCC3, BRI3, BRI3BP, BRMS1, C11orf24, C19orf33, C1S, C1orf122, C5orf15, CALM1, CALM2, CALM3, CASP6, CAV1, CBX1, CCDC34, CCDC85B, CCL2, CCNB1IP1, CCND3, CCNE1, CD44, CDC23, CDCA2, CDCA8, CDK2AP1, CDRT4, CEBPG, CENPN, CENPW, CEP55, CFAP298, CGREF1, CHAF1B, CHD1L, CHGB, CHTF18, CHTOP, CIAO2A, CKAP2, CKLF, CLCN6, CLIC4, CLK1, CLK3, CMC2, CNP, COA3, COASY, COG2, COG3, COG8, COPS6, COPS9, COX11, COX16, CPAP, CPEB4, CPSF6, CREM, CSNK1A1, CTNNA1, CTNNB1, CTSC, CXCL1, CXCL5, CYTH1, DBF4, DCLRE1A, DCP1A, DCTN4, DCTPP1, DDB2, DDIT3, DDX23, DDX28, DEGS1, DEXI, DHFR, DHODH, DHRS2, DHX9, DKK1, DLD, DMAC1, DNAJB9, DOK4, DPM1, DSCC1, DTYMK, DUSP1, DUSP5, DUT, DYNC1H1, DYNC2I2, DYNLL1, DYNLT1, ECI2, EDN1, EED, EEIG1, EIF2B1, EIF3B, EIF4A1, EIF4EBP2, EIF4G2, EIF5, ELAC2, ELMOD2, EMC2, EMP2, ENDOD1, ENDOG, ENTREP3, EPDR1, ERGIC2, ERLIN1, ESCO2, ESPL1, EXO1, EXOSC8, F12, FA2H, FADD, FAIM, FAM110A, FAM111A, FAM24B, FAM81A, FAN1, FANCG, FASTK, FASTKD2, FDXR, FGFR1OP2, FGFR3, FH, FHL2, FICD, FITM2, FJX1, FN3KRP, FNDC3A, FOS, FSAF1, FUS, G3BP2, GAR1, GAS2L1, GATD3, GCSH, GEM, GEMIN4, GEMIN6, GET4, GFPT1, GGCT, GGH, GLRX5, GLT8D1, GNG11, GOLGA4, GOT2, GP9, GPATCH4, GPD1L, GRB10, GRWD1, GSS, GTF2H1, GTF3C2, GTPBP1, H2AJ, H2AX, H2AZ1, H3-3A, H3-3B, HADH, HDHD5, HERC4, HERPUD1, HEXIM1, HILPDA, HINFP, HINT2, HMGB1, HMGB2, HMGB3, HMGN2, HNRNPAB, HSP90B1, HSPA5, HSPBAP1, HTATSF1, HTRA1, HYAL2, ICMT, IER5L, IFRD1, IFRD2, IFT25, IGFBP2, IGFLR1, IL11, IMP3, ISOC1, JOSD1, JTB, KANK2, KIAA2013, KIF20A, KIF22, KIF23, KIF2C, KIF3C, KIFC1, KLHL23, KPNA2, LAMTOR2, LAPTM4B, LBH, LIG1, LPP, LRATD1, LRR1, LRRC14, LTAP1, LTV1, LUC7L3, LYAR, MAD2L1, MAFG, MAFK, MAGEA1, MAGEA6, MANF, MAP1LC3B, MAP3K2, MAPK6, MARVELD1, MBNL2, MCM10, MCM2, MCM4, MDH1, MEA1, MED10, METRN, MFN2, MKKS, MLEC, MNX1, MOB4, MORF4L2, MPLKIP, MRPL14, MRPL16, MRPL19, MRPL35, MRPL38, MRPL39, MRPL40, MRPL46, MRPL50, MRPL55, MRPL57, MRPS11, MRPS12, MRPS17, MRPS25, MRPS26, MRPS34, MRPS7, MSL3, MT1F, MT1G, MT1H, MYCBP, MYO5B, NAA38, NACC1, NAE1, NCAPG, NDRG1, NDUFA12, NDUFA2, NDUFA5, NDUFA8, NDUFAB1, NDUFB1, NDUFB10, NDUFC2, NEK2, NEK9, NET1, NETO2, NFS1, NIF3L1, NINJ1, NME3, NOLC1, NOP16, NOP56, NPM3, NQO1, NR2F1, NR2F2, NR4A1, NSMCE2, NUCLEOLIN, NUDT5, NUP205, OAZ2, OCIAD2, OGT, OSGEP, PA2G4, PARP1, PAWR, PAXIP1, PBK, PCLAF, PCNA, PDHB, PFDN2, PFKM, PGRMC2, PHB2, PIGC, PIGY, PIK3C2B, PIM3, PIMREG, PIP4P1, PITPNA, PKMYT1, PLEC, PLEKHB2, PLEKHM1, PLK2, PNN, PNPT1, POGLUT2, POLR2F, POLR2I, POLR2L, POLR3K, PON2, POP5, PPARG, PPP1R15A, PPP2R3C, PPWD1, PRADC1, PRKCZ, PRMT7, PRPF31, PRPS1, PRRC2C, PRSS23, PSAP, PSMA1, PSMA4, PSMB10, PTCD1, PTMA, PTPRK, PTTG1, PUS1, PWP2, PXMP2, PYCR2, PYCR3, QDPR, QTRT2, RAB15, RAB22A, RAB34, RAB35, RAB5A, RAD54L, RANBP1, RASSF7, RBBP7, RBM14, RBM17, RBX1, RCN2, RECQL4, RESF1, RFC2, RFC5, RHOF, RMI2, RNASEH2A, RPA3, RPL39L, RPS26, RPS27L, RRM1, RRM2, RSL24D1, RTCB, RTF1, RXYLT1, RYBP, SAC3D1, SAMM50, SCYL1, SDC1, SDHA, SEC24A, SELENOH, SEPHS1, SEPHS2, SERF1B, SET, SETX, SFXN1, SFXN4, SGO2, SH3KBP1, SH3RF1, SHC1, SHCBP1, SIVA1, SKIC8, SLC27A2, SLC27A5, SLC38A1, SLC3A2, SMARCD1, SMARCD3, SMARCE1, SMC1A, SMO, SNAPC4, SNRNP25, SNRNP35, SNRNP70, SNX7, SP100, SPAG5, SPAG9, SPCS1, SPTSSA, SPTY2D1, SQSTM1, SRPRA, SRRT, SS18L2, SSBP4, SSR2, SSR3, SSRP1, STARD7, STAT1, STK40, STMN1, STX1A, STX3, SUCO, TACO1, TAX1BP1, TBC1D14, TBC1D15, TEDC2, TEFM, TES, TFAM, TFRC, TGOLN2, THAP8, THOC7, THOP1, TIMELESS, TIMM10, TIMM21, TIMM50, TIPARP, TIPIN, TK1, TLE5, TMEM106C, TMEM107, TMEM109, TMEM129, TMEM14A, TMEM160, TMEM177, TMEM230, TNFAIP2, TOMM40, TOR3A, TRIB3, TRIM26, TSFM, TSN, TST, TTC19, TUBB3, TUBB4B, TUBB8, TVP23B, TYMS, UBA52, UBB, UBC, UBE2B, UBE2H, UBE2T, UBQLN1, UBR7, UCHL5, UMPS, UPP1, USP32, VAV1, VDAC3, VPS18, VPS37C, VTI1B, WDHD1, WDR54, WDR73, XBP1, XYLT2, YIPF3, YIPF5, YIPF6, YTHDF2, ZFAND1, ZFAND2A, ZNF165, ZNF219, ZNF438, ZNF629, ZNG1B, ZWINT
